Paper: PMC10745226
Source: Rummagene, which extracts columns of genes from supplementary tables. Genes are given as human symbols even where the study used another organism, and not in the table's order.

Column: pone.0287078.s003.xlsx-Pre-Training_PD-Genes_of_Interest_in_PD; pone.0287078.s003.xlsx-Post-Traning_PD-Genes_of_Interest_in_PD; pone.0287078.s001.xlsx-38_Genes_of_Interest_in_PD-38_Genes_in_Common_between_Lavin_DE_gene_list_and_NCBI_PD_gene_list
Caption: Pre-and Post-Training PD samples [22], and are being differentially edited between the two groups (**S3 File**)  Ensembl IDs of genes of interest in PD that harbor ADAR editing events in Pre and Post-Training samples in PD.(XLSX)  Click here for additional data file
Genes (36): PSMB8 WASL SIPA1L2 TNFRSF1A NOS2 NQO1 AQP1 EP300 MTR PDHA1 MTFP1 TCIM SRRM2 LAMP2 STX6 BCL2 PLK2 PBX1 MKRN2 ENDOG HIP1R NDUFV1 HMOX1 HMOX2 LGALS3 AGO2 SCARB2 CTSB TFRC RNF41 PDE7A IGF2 SREBF1 TGM2 SP1 ADRB2

Column: pone.0287078.s003.xlsx-Pre-Training_PD-Unique_Genes_of_Interest_in_PD_edited_in_Pre-Training_PD_samples; pone.0287078.s003.xlsx-88_GenesofSignficance-Unique_Genes_of_Interest_in_PD_edited_in_Pre-Training_PD_samples
Genes (30): EP300 LAMP2 HMOX2 AQP1 LGALS3 RNF41 HMOX1 MTFP1 CTSB PSMB8 MKRN2 SREBF1 BCL2 PBX1 SRRM2 ADRB2 MTR TGM2 NQO1 TFRC SP1 WASL SIPA1L2 PLK2 PDHA1 PDE7A AGO2 SCARB2 TNFRSF1A STX6

Column: pone.0287078.s003.xlsx-Post-Traning_PD-Unique_Genes_of_Interest_in_PD_edited_in_Post-Training_samples; pone.0287078.s003.xlsx-88_GenesofSignficance-Unique_Genes_of_Interest_in_PD_edited_in_Post-Training_samples
Genes (29): EP300 PDHA1 BCL2 MKRN2 MTR PBX1 WASL RNF41 HMOX2 SCARB2 NDUFV1 PDE7A SIPA1L2 TGM2 SRRM2 HIP1R LGALS3 PSMB8 SP1 AGO2 NOS2 LAMP2 SREBF1 AQP1 CTSB NQO1 ENDOG TFRC PLK2

Column: pone.0287078.s003.xlsx-88_GenesofSignficance-Genes_of_Interest_in_PD_in_common_between_Pre-Training_and_Post-Training_PD_samples_experiencing_ADAR_edits
Genes (25): LAMP2 AGO2 MKRN2 PBX1 PDE7A WASL TFRC SCARB2 SIPA1L2 LGALS3 TGM2 SP1 SRRM2 PLK2 PSMB8 SREBF1 PDHA1 HMOX2 RNF41 BCL2 AQP1 EP300 CTSB MTR NQO1

Column: pone.0287078.s004.xlsx-Unique_NCBI_PD_Genes_by_Group-Older_Males_Unique_PD_Genes_with_High_or_Moderate_Impact_Edits
Caption: different physiological pathways, provides further evidence of dysregulated ADAR editing in PD (Fig 2) (**S4 File**)  Gene lists in which high or moderate impact ADAR edits occur in PD gene and Lavin DE genes, per sample group.(XLSX)  Click here for additional data file
Genes (166): FYN UNC13B GAK CACNA1C PLXNA4 ADNP ACE CYBB CNNM2 FBXO7 TRIM3 GALC EPHX2 ZNF184 GDNF ATP13A2 USP25 APAF1 DLG4 VEGFA AQP4 TCN2 TOP2B ERBB2 PRKN RET SLC50A1 ZNF746 NOTCH3 CTSB CCDC62 LAMP2 TNFRSF1A RNF41 BECN1 PIK3R3 ITPKB HLA-DRB1 CASP3 ZNF512B PLA2G6 ATG16L1 NGFR ZSCAN21 IL13RA1 VDR HIF1A BMAL1 PPP2CA ESR2 PTEN APP TLR9 VPS13C WASL LRRK1 C9orf72 FAM47E-STBD1 MTOR SLC22A5 PAK4 ADIPOQ DNAJC13 PON2 BMP4 HIP1R TRIP12 INPP5K DNAJB6 NCAM1 TAP1 ADORA1 NPTX2 MCCC1 SREBF1 DYRK1A HDAC4 ADRB2 GPNMB DGKQ EP300 ESR1 EIF2AK2 TRPV1 CP MACF1 EGFR SIDT2 PPARGC1A COL6A3 SNAP23 POLG SIPA1L1 DRD2 FAM47E HSPA4 NQO1 TRIM41 CNR1 RHOT1 PCNA CHI3L1 PER1 CDR2 C3 UCP2 MTR GRN RTN3 VPS26A AFDN APEX1 CTNNB1 TET2 LRRC32 MUL1 LRRK2 VPS41 XIAP ABL1 HMGCR ADORA2A CFH NCAPD2 GSK3B SIRT1 SIRT3 SIPA1L2 GBA1 MMP2 HLA-DRB5 MIDN RTN4 ACMSD CHRNA5 SP1 TSC2 VPS35 NTRK2 RAI1 PDE4B SYNJ1 GBF1 INPP5F HLA-DQB1 HTT ZNF646 CLOCK FBRSL1 ATXN2 PDE4A HMGB1 SESN2 MAP1B DAPK1 GLUD2 AGO2 SLC25A44 NPC1 MAP3K5 HTRA2 EN1 NOS1 NAIF1 AKT3 MAOA

Column: pone.0287078.s004.xlsx-Unique_NCBI_PD_Genes_by_Group-PD_Males_PD_Genes_with_high_or_moderate_impact_edits
Genes (183): TFRC PRSS53 MTRR BDNF APEX1 SPHK1 PARL TP53INP1 IL16 CHRNA5 HMGB1 AXIN1 NFKBIA TNFRSF1A AGO2 NR4A1 TPM1 PCNA FYN ALDH1A1 PSMC4 DAPK1 MAP3K5 NOTCH3 HTRA2 OGG1 GRK5 TMEM106B TRPM7 INPP5F TGM2 ZNF746 SESN2 FKBP5 SCARB2 HTT AFDN EGFR MS4A6A SLC45A3 MCCC1 NQO1 XRCC1 VEGFA TRPV1 DGKQ RAB29 POLG RASD2 ARSA CYP2E1 SMPD1 MAP1B BACH1 TEF ITPKB TAP2 MAOA LRRC32 RHOT1 INPP5K COL6A3 DNAJB6 TSC2 RTN3 TLR9 ATXN2 CLOCK DNM1L DDRGK1 TET2 PRKN GAK DRD4 RNF41 USP25 PRDX2 SIRT3 MMP2 CACNA1C PDE4A LONP1 PTEN XRCC3 MTOR GSTP1 MTR NFKB1 MPO VAMP2 APAF1 GLUD2 HLA-DRB5 ADH1C TRIM3 GPNMB PLXNA4 WWOX NTN1 ACE TOP2B FAM47E MTFP1 HLA-DRB1 CTNNB1 RAI1 LRRK2 IL13RA1 PON2 COMT DNMT3A C3 NOS1 AQP4 BAG5 PSMB8 SORL1 SIPA1L2 CYP17A1 TP53 ATP13A2 SIPA1L1 UNC13B FBXO7 PRDM15 NFE2L2 FBRSL1 TRIP12 XIAP SLC22A5 DLG1 PRKAA1 VPS13C TRAF6 RIC3 RTN4 LBP RNF19A ITGA8 NSF SREBF1 DYRK1A C9orf72 DNAJC13 GSTA4 NR4A2 HIP1R TAP1 CFH CD163 HIF1A CASP3 TNK2 AKT1 ATG16L1 MACF1 CASP9 GDNF ATXN3 ATG7 P2RY6 CTC1 NAIF1 NFIB CYBB GBF1 HACE1 HMGCR ZNF646 APP PBX1 EP300 ADNP FAM47E-STBD1 TLR4 CNNM2 NCAPD2 NCAM1 MTHFR ABL1 GLA GSK3B FMR1

Column: pone.0287078.s004.xlsx-Unique_NCBI_PD_Genes_by_Group-Younger_Males_Unique_PD_Genes_with_High_or_Moderate_Impact_Edits
Genes (175): TNK2 ADH1B SYT11 PDE7A DGKQ EPHX2 POLG WASF2 TRAF6 NFIB MAOB MAPT HACE1 GRK6 TET2 FMR1 GALC TRIP12 TSC2 MTR CFH IL6R SORL1 GPR37 NCAPD2 DNMT1 SYNJ1 UCHL1 CHMP2B AFDN HIF1A TP53 CTC1 PSMB9 ZNF646 PDE4B SIRT3 PICALM TRPV1 SLC25A44 ABL1 TRPM2 NOS1 SLC11A2 EP300 FBRSL1 MAP1B HLA-DRB1 AQP4 LRRK2 TLR9 ATP13A2 DYRK1A TPM1 SRRM2 TRIM3 ISM1 ITPKB SIAH1 ARSA CNNM2 ADAM10 TFRC FAM47E RET SERPINA1 EZH2 PPARGC1A UBQLN1 LRRC32 ATG16L1 NPC1 AGO2 HMGB1 EPHX1 RNF41 DUSP22 HTRA2 BACH1 GIGYF2 ATG12 BAG5 AKT1 FYN TMEM230 TOR2A USP25 CDK5 SLC2A13 NSF MAP3K5 SYNPO CLOCK SIRT6 UNC13B ADH5 LRRK1 TOP2B RAP1GDS1 MACF1 TAP1 HMGCR EGFR SEMA5A APEX1 GDNF FKBP5 SIRT1 MCCC1 NAIF1 XRCC1 HTT HIP1R GAK PTEN ATXN2 RIC3 NR4A1 PLA2G6 DLG4 BAG2 DDRGK1 ACE SNAP23 DNM1L NOTCH3 COL6A3 PPP2R5D CD163 SIPA1L1 HLA-DRB5 VPS13C GSTM1 SIPA1L2 NR4A2 YKT6 SERPINE1 RTN4 GRN COMT ZNF746 MKRN2 PIK3R3 LONP1 FAF1 TP53INP1 CTSL GSK3B GLA RAB35 NEDD9 LINGO1 INPP5K ADNP C3 PRKAA1 NUS1 NOS2 PER1 HDAC4 DNAJC13 RAI1 HSPA4 VPS41 NQO1 GPNMB SLC22A5 RTN3 PHACTR2 AGER HMOX2 DAPK1 SLC11A1 APAF1 NR2F2

Column: pone.0287078.s004.xlsx-Unique_NCBI_PD_Genes_by_Group-Pre-Training_PD_Male_Unique_PD_Genes_with_High_or_Moderate_Impact_Edits
Genes (113): DYRK1A PARL TGM2 TAP1 PRKAA1 TP53INP1 HTT SMPD1 VAMP2 PRDM15 HMGCR MCCC1 ATP13A2 SIPA1L1 EP300 FBXO7 FBRSL1 GLA MTOR ARSA CACNA1C HLA-DRB1 DNM1L MTRR ITPKB TSC2 VEGFA PON2 SPHK1 ATXN2 ADH1C SREBF1 GRK5 CFH GSTA4 IL13RA1 CASP3 PDE4A NQO1 CHRNA5 TRIM3 LRRK2 TNFRSF1A TRPM7 RTN3 RIC3 APEX1 NCAPD2 DNMT3A MAOA TEF RNF41 INPP5F RHOT1 NOS1 BAG5 C3 PLXNA4 GPNMB ATXN3 CLOCK WWOX PSMC4 NSF MMP2 CD163 MTHFR SORL1 DDRGK1 LRRC32 DRD4 TRPV1 EGFR MTR NCAM1 ZNF646 PRKN SCARB2 INPP5K DAPK1 UNC13B NFIB NR4A2 DNAJC13 CASP9 PRSS53 XIAP ATG7 PRDX2 MACF1 ACE NOTCH3 GDNF FMR1 POLG PSMB8 ABL1 TLR9 IL16 PTEN DNAJB6 ITGA8 DGKQ HLA-DRB5 GSK3B AQP4 MTFP1 TOP2B AXIN1 TET2 TPM1 CNNM2 COL6A3

Column: pone.0287078.s004.xlsx-Unique_NCBI_PD_Genes_by_Group-Post-Training_PD_Males_Unique_PD_Genes_with_High_or_Moderate_Impact_Edits
Genes (88): HTT GAK OGG1 MACF1 LRP10 MTHFR VPS41 AFDN SREBF1 TEF NMD3 RAI1 LAMP2 FBXO7 TRIM3 PPP2R5D POLG SIRT1 DGKQ SIDT2 HMGCR SP1 ATP13A2 CNNM2 MTOR TRIM27 SLC41A1 TRPM7 ZSCAN21 GLA C3 AXIN1 ANKK1 CTC1 TRIP12 VPS13C HLA-DRB5 GSTA4 RAB8A CLOCK ESR1 RNF41 UNC13B NCAPD2 GRK5 BCL2L11 ADAM10 EGFR ATG12 PSMB9 TNK2 FAM47E RTN3 NFE2L2 MAP1B CNKSR3 PDE4A FAM47E-STBD1 ADAM17 MCCC1 SLC11A2 ADNP MMP2 DLG4 NOS1 ATXN2 RTN4 SLC2A9 L1CAM MTR MUL1 NFKBIA DNMT1 RNF19A CDNF FBRSL1 TOP2B MAOB XIAP PRDM15 XRCC1 IL13RA1 DNM1L HLA-DRB1 BACH1 NFKB1 DUSP22 PIK3R3

Column: pone.0287078.s004.xlsx-Unique_Lavin_DE_Genes_by_Group-300_unique_Lavin_DE_genes_with_high_or_moderate_impact_edits_in_Older_Males
Genes (299): NCOA6 COL15A1 SEC24B NACA COMTD1 RNF41 GJA1 FARP1 TACC1 KCNQ5 WAPL FEM1B ABCD1 GIMAP4 MTIF2 PODXL DENND4A XPO1 SELENON S1PR1 EP300 ASAP3 JMY RPRD2 EFR3A KLHL24 EXOC8 ADGRL4 VPS72 PATZ1 WAC TIPE1 XRN1 FOXO1 PURA TASOR2 KMT2D DICER1 TNFRSF1A PIEZO1 LAMP2 MSTN MRPL4 AIF1L GASK1B ARID2 NEDD4L SOX6 FNIP1 SPEN TRIM63 SRSF4 AUTS2 MARCHF6 HSPA1A SEMA6A SH3D19 ANO5 RAB3A AFF4 FBXL7 CNOT1 USP54 NID2 DCAF16 DOCK6 HIPK3 ZNF469 BTBD7 CCDC117 SYNPO2 ANK3 ABLIM3 NEDD4 EWSR1 NEURL1B GUCY1A1 SP1 ZNF24 BLTP3B ATXN7 USP6 NFAT5 DOCK9 KLHL17 MDC1 PLEKHG2 AKAP6 SLC43A2 JPH2 THBS4 SETX SLC25A39 KANSL1 CEP350 FOXJ2 MXRA5 TOR1AIP1 CDK5RAP2 NAV1 ARHGEF6 SHANK3 DCHS1 DIPK2B GAPVD1 CDH23 SON FRY ZNF770 ZNF689 COL1A2 SYNE2 KIAA0232 SEMA3G ZNF281 PARP15 WASL TCF4 RC3H1 FOXP4 KAT6A FBXO28 FGD5 ARID1A FGF13 GLG1 KIF1B BCLAF1 NLRC5 LONRF3 UNC13C EPB41L2 NID1 MYO15B PPP3CA PPRC1 EEF2K HECTD4 RB1CC1 TOMM40L MECP2 IFIT3 COL4A2 CNST TPP2 SOS2 ROCK2 MSN CREBBP PPP1R15B RALGPS1 MED13 NT5M SIPA1L2 RNF111 LRIG1 NUP98 ADAMTS15 RC3H2 BMP1 NOTCH1 CFAP61 STEAP4 COL1A1 SMARCA1 FHIP1A LATS2 BICRA SH2D3C BRD3 MTDH COL5A3 KCNC4 RAPGEF3 LAMB1 ARHGAP26 CERT1 CNOT4 SECISBP2L PPL EPG5 UBR4 EPHB4 IGFBP2 PITPNM1 PDE11A CBR1 EIF4G3 PLCE1 HYCC1 HSPG2 STXBP5 ADGRF5 GPD2 ELK3 RAD54L2 KDM3B SSH2 CTSB PDE4D ACSL3 ATP8A1 HSPA1B IFRD1 ABHD1 SLC7A5 MAST3 DCTN4 NPR1 FCN3 SP4 CLIP2 ITGA1 CLASP2 KCTD12 PANX1 SIN3A ZNF274 CCNT2 NINL STAG1 NUP153 ADCY9 SETD1B ZBTB4 EHD2 MTR TTC39B ARG2 KMT2A AGO2 USP38 NINJ2 HBP1 SLC7A1 LRRC45 ADRB2 WBP11 RBM12 HIVEP2 LOXL4 SLC7A6 KMT2C SEC61A1 AMPD1 SIPA1 TEK TBCK SLC7A2 IGFN1 UBR5 GTF2IRD1 GOLGA7B SCN4A STK10 PPP1R16B AHCTF1 SPPL2A SFPQ SIK2 SREBF1 TMCC1 FAM184B NQO1 PLEKHA4 LMTK2 JMJD6 FANCE FYCO1 CAVIN2 USO1 ELL CLTCL1 MAST2 AKAP8 BTNL9 F2R COL5A1 ASXL2 MYOZ3 DOCK1 SEC31B FBXO30 DLC1 ADAM15 OSBPL9 IGF2R TLN2 DPH2 SMURF1 CCNT1 PPM1L HIP1R PLXND1 ARHGAP31 PPM1F YTHDF3 MAMDC4 RALGAPA2

Column: pone.0287078.s004.xlsx-Unique_Lavin_DE_Genes_by_Group-297_unique_Lavin_DE_genes_with_high_or_moderate_impact_edits_in_PD_Males
Genes (297): FHIP1A CREBBP TNFRSF1A COL4A1 CCNT1 CALCOCO1 RAB3A STXBP5 UBAP2 SPEN SEMA3G HIP1R PPM1F FILIP1 ZNF689 UBFD1 DDX11 XPO1 AUTS2 CHAD TGM2 B3GNT5 EPB41L2 DCHS1 KMT2A ITCH TMCC1 CDH23 SCAF8 NUP98 RAD54L2 ACSL3 MYH1 SEC31B PATZ1 UBR5 PYGO1 NPR1 RBFOX1 NUP153 NCOA6 DOCK6 USP6 MXRA5 GREM2 IKZF5 ARID2 LNPK MAST3 SEC24B TSPYL2 USP38 TRIB1 IGFN1 SP4 KHSRP CNOT4 AFF4 DOCK9 MGAT4B BICD2 BTBD7 APOL1 ARHGAP26 GPAT3 CLIP2 DNAJB4 SIPA1 CERT1 MBNL1 NOTCH1 KANSL1 MTFP1 RBM12 COL5A2 MTR RPRD2 DDX3X HOOK2 PER2 MARCHF6 SRGN GTF2IRD1 SIN3A LAMB1 ZNF469 GOLGA7B MMRN2 PODXL SDC4 KIAA0232 KIF26A ASXL2 WAC RNF41 DLC1 NID1 ATP8A1 FRY MCF2L ADCY9 SREBF1 APLNR FAM184B SH2B3 VWA1 FBXO30 MECP2 RC3H1 XRN1 ASB15 ABCD1 SSH2 SMURF1 FBXO28 MMP15 TEK PLEKHG5 UBQLN2 GDA HIVEP2 COL5A3 KCNC4 GLG1 GJA1 CHST2 FEM1B TSPYL5 COL15A1 TSC22D2 SYNE2 SPTB SMOC2 DDX24 NEDD4L VASH1 FGD5 NT5C2 FANCE RNF144B RC3H2 TCERG1 PLEKHG2 LONRF3 ARID1B CEP350 ANK3 ABLIM3 NAV1 YTHDF3 CLTCL1 GAPVD1 FEM1C CTDSPL SIPA1L2 MORC3 STAG1 PLXND1 CRIM1 SCARB2 TRPV2 CNOT1 BCLAF1 MED13 DLK1 PYGO2 AGO2 COL1A2 PIEZO1 NID2 SERPINH1 SHANK3 COL3A1 PLCE1 AKAP6 ARHGAP25 PPL TRIM69 ADGRF5 SFPQ KIF13A KDM3B NQO1 LOXL4 MDC1 KAT6A PBX1 CDK5RAP2 SETX EXOC8 TBC1D4 RGCC SLC7A2 SETD1B HECW2 TLN2 FOXJ2 HSPA12B DENND4A NR3C1 FAM222A STAT5B ZNF274 FARP1 PM20D2 F2R CDC42EP3 SLC43A2 ATXN7 HLA-B SIK2 RB1CC1 ABCA5 KIF1B SELENON DTX4 STAM SRSF4 CFAP61 CLIC4 PSMB8 KMT2C SECISBP2L ATP2A1 UBE2D1 AKAP8 NEDD4 GPATCH2L AHCTF1 NUFIP2 NOTCH4 COL5A1 PPP1R15B ANO5 ZNF273 DCTN4 SH2D3C SCN4A JMJD6 RNF111 ASPA ZBTB4 FXR1 SH3D19 DOCK1 PPRC1 NLRC5 TPP2 EIF4G3 OTUD4 EPG5 ASAP3 UNC13C DMD ZNF770 A2M S1PR1 ZNF24 TFRC DUSP16 TIPE1 DCAF16 HSPA1A KMT2E AHCYL1 PHF20 HSPG2 PUM1 RBM15 TASOR2 BTNL9 COL1A1 TTBK2 NFATC3 NFAT5 ANKRD33B HECTD4 JMY ADAMTS15 EP300 NT5M MTIF2 PURA UBR4 ELK3 SOS2 PDE4D LMTK2 GIMAP4 RALGAPA2 BLTP3B SEMA6A ULK1 NME9 WAPL ZFHX2 PXDN

Column: pone.0287078.s004.xlsx-Unique_Lavin_DE_Genes_by_Group-288_unique_Lavin_DE_genes_with_high_or_moderate_impact_edits_in_Younger_Males
Genes (288): GGT7 MDC1 SIPA1 SEMA6A HMOX2 RBM12 SYNE2 COL1A2 FILIP1 ARID1A APLNR FARP1 ASPA FEM1C UNC13C NHSL2 ZNF689 NFAT5 SEMA3G TBC1D4 SRRM2 MARCHF6 FAM184B TTYH3 TLN2 CCNT1 TEK RALGPS1 NEDD4 RAD54L2 ARID2 FNIP1 ATL2 TP63 DPH2 ULK1 ELL TASOR2 EP300 DICER1 DUSP16 COL5A3 NID1 DCHS1 MXRA5 DLC1 FBXO42 JMY SSH2 YTHDF3 PLXND1 TUBA1A ASXL2 SEC61A1 SDC4 HSPG2 MAP1S UHMK1 VPS72 ARHGAP26 CLTCL1 KIF26A NAV1 PCMTD1 PHF20 ADCY9 HECW2 EPG5 PYGO1 NEDD4L CNST TFRC AHCTF1 STEAP4 NRP2 SYNCRIP TMEM150A DOCK6 HNRNPU ANK3 PARP15 TBCK VWA1 UBR4 KDM3B AGPAT4 RB1CC1 CRK UBAP2 LNPK PLEKHG5 FGD5 GPAT3 UBR5 PPL BCLAF1 HIVEP2 SCAF8 CRIM1 EXOC8 TCP11L2 GLG1 FBXO28 SETX SELENON EPB41L2 AKAP6 SMURF1 HBP1 ROCK2 ART3 NUP98 SIK2 RBM15 CFAP61 NPDC1 SH3D19 EFNB2 ABCA5 GTF2IRD1 CBR1 TRPV2 RPRD2 LATS2 CLIC4 NOTCH4 TTBK2 XRN1 CDH23 ADGRF5 MKRN2 SH2B3 B3GNT5 FOXO1 RNF41 AUTS2 NFATC3 MORC3 AHCYL1 HIP1R NPR1 COL5A1 APOL3 NOTCH1 FSCN1 ZNF281 FBXO30 VEZT ASAP3 TSPYL2 ARHGAP31 NUP153 ZNF469 COL5A2 ATP8A1 DYRK2 GSTK1 KMT2A BTBD7 ARID1B MYH1 SPPL2A NEURL1B PYGO2 ZFHX2 GUCY1A1 KHSRP SHMT1 ECSIT ADAM15 TSC22D1 DIPK2B MYO15B CPEB4 COL4A1 DMD MTIF2 MYOZ3 TACC1 KANSL2 PDE11A CDK5RAP2 LONRF3 FRY HOOK2 COL3A1 CLCN4 DOCK1 AFAP1L1 HECTD4 SOX6 PDE4D RAB3A SHANK3 KIF1B PPP1R16B MECP2 ROBO4 CLASP2 WAPL JMJD6 PANX1 RC3H2 PXDN KANSL1 SRSF10 ITGA1 NID2 SLC7A6 XPO1 PPM1F KCNQ5 NUFIP2 TSPYL5 IRAK1 IKZF5 GPATCH2L SLC7A1 TCERG1 LOXL4 LAMB1 POFUT1 UBR3 KMT2C GUCY1A2 PLAGL2 NQO1 LMTK2 RNF144B OTUD4 MITF HSPA1B SPEN DCAF16 MAST2 NINL FBXL7 EEF2K STAT5B ARID5A KAT6A ACSL3 CHAD EFR3A CREBBP FOXP4 BTNL9 MTR PRKAG3 CNOT4 UBQLN2 UPP1 PLEKHA4 FLI1 NCOA6 AGO2 MCF2L2 HIPK3 OSBPL9 STAM KMT2D STXBP5 STAG1 TSC22D2 CEP350 IGF2R ADCY4 ATXN7 BLTP3B ETS2 RNF111 TPP2 KMT2E NOS2 CNOT1 SIPA1L2 SEC24B SETD1B DOCK9 GAPVD1 RC3H1 NR3C1 PDE7A CPEB3 RALGAPA2 FNBP4 ZBTB4 RAPGEF5

Column: pone.0287078.s004.xlsx-Unique_Lavin_DE_Genes_by_Group-174_unique_Lavin_DE_genes_with_high_or_moderate_impact_edits_in_Pretraining_PD_Males
Genes (174): SRGN ADAMTS15 FRY DCAF16 CALCOCO1 JMJD6 SH3D19 VWA1 SELENON UNC13C JMY SEMA6A ZNF689 GIMAP4 HECW2 ZNF274 NT5C2 LOXL4 FAM184B PPL HLA-B PPRC1 KDM3B ADGRF5 AHCTF1 SETX PHF20 NCOA6 TRIM69 GJA1 KHSRP STXBP5 GPATCH2L LAMB1 COL3A1 BLTP3B PM20D2 GAPVD1 PDE4D KIF26A DOCK1 ASXL2 STAM CEP350 SCAF8 SECISBP2L SH2D3C NUP98 BTNL9 PYGO2 COL1A1 XPO1 APOL1 SPEN PPM1F MECP2 ULK1 EP300 MTFP1 DMD GREM2 AFF4 PXDN ARID2 SYNE2 SETD1B DENND4A S1PR1 UBQLN2 AUTS2 ARHGAP25 LONRF3 COL5A1 SRSF4 ZNF24 NEDD4 NME9 NQO1 XRN1 CNOT4 PLEKHG5 BICD2 SEMA3G RBM15 TTBK2 USP38 MTR NUFIP2 HSPG2 KMT2E FOXJ2 FHIP1A RB1CC1 ASAP3 ANK3 SHANK3 COL4A1 SDC4 RBFOX1 MBNL1 CDK5RAP2 ITCH NT5M NFATC3 DOCK9 LNPK MARCHF6 COL15A1 DDX11 TMCC1 SSH2 EIF4G3 WAPL KMT2A SMURF1 CHST2 DDX3X UBR5 KAT6A SREBF1 TNFRSF1A PSMB8 TSC22D2 PUM1 CREBBP COL1A2 NOTCH1 TRPV2 RNF41 SCARB2 DCHS1 TEK UBE2D1 NEDD4L FILIP1 GTF2IRD1 DLC1 FEM1C CTDSPL ABCD1 RBM12 CERT1 NFAT5 SEC31B B3GNT5 ANKRD33B PODXL STAG1 CHAD MDC1 FBXO28 A2M LMTK2 RAD54L2 ELK3 CFAP61 KANSL1 MED13 NPR1 NID1 PLXND1 TGM2 F2R GLG1 IGFN1 ZNF469 MAST3 MORC3 HECTD4 AHCYL1 MGAT4B TCERG1 STAT5B ARHGAP26

Column: pone.0287078.s004.xlsx-Unique_Lavin_DE_Genes_by_Group-162_unique_Lavin_genes_with_high_or_moderate_impact_edits_in_Post-Training_PD_Males
Genes (162): SREBF1 PPRC1 SH3D19 FN3K HSPG2 UHMK1 CNOT1 SOX6 CREBBP NEDD4 AKAP6 COLGALT1 KDM3B RNF41 BTBD7 MBNL1 PLXND1 MMRN2 RPRD2 CRIM1 ZNF274 EIF4G3 APOL3 AMD1 MAMDC4 KIF1B CD93 HSPA1A AHCYL1 XRN1 ADAM15 FRY MTR SHANK3 TCERG1 EPB41L2 NUDT8 UNC13C LATS2 LOXL4 NAV1 SH2B3 VASH1 COL5A2 ATL2 TEK IRAK1 UBAP2 PLS3 ATXN7 ATP8A1 IFIT3 DIPK2B DUSP16 BRD3 ANO5 HSPA12B UBR4 TRIM69 HSPA1B ACSL3 SH2D3C ELK3 KMT2D NLRC5 FAM184B ITGA1 FSCN1 AKAP8 UBR3 PPP1R15B LAMB1 SECISBP2L ZNF281 KMT2A RORA PPP3CA MGAT4B HYCC1 COL1A2 MYH1 CFAP61 LMTK2 GPATCH2L NEDD4L RB1CC1 NCOA6 TASOR2 MSN ARHGAP31 JMY DOCK6 SIN3A USP54 NINL DTX4 CLIC4 NPR1 SP1 FARP1 SEC31B DLC1 FOXP4 AFAP1L1 IKZF5 ARID1A TTBK2 RALGAPA2 LAMP2 SLC25A39 PPL PLCE1 GAPVD1 MITF NOTCH1 KANSL1 UBR5 NR3C1 PHF20 ANK3 PDE4D STAT5B SYNE2 CLASP2 EWSR1 NEURL1B DICER1 KIF13A EPG5 PER2 DDX11 PITPNM1 KMT2C MXRA5 DMD TBC1D4 SCN4A SPEN ULK1 TSPAN18 SEC24B HIVEP2 SYNPO2 WAPL ADGRF5 RBM12 NHSL2 SOS2 ADCY9 KLHL17 RNF111 POFUT1 EHD3 SEMA6A SSH2 FNIP1 ABCA5 SPPL2A PODXL HECTD4 ARHGEF6 DDX3X

Column: pone.0287078.s001.xlsx-A_NCBI_PD_Genes_and_Transcripts-737_NCBI_PD_Genes
Caption: genes shown to be differentially expressed in Pre-Training PD and Post-Training PD samples [22] (**S1 File**)  Gene lists of NCBI PD genes (downloaded April 20, 2022).Gene Lists of NCBI PD genes (downloaded April 20, 2022), genes up or down-regulated in a study of rehabilitative exercise in PD (Lavin et al., 2020), and genes in common between both lists.(XLSX)  Click here for additional data file
Genes (663): CP SP1 CTNNB1 ANXA1 SELENOT TLR4 TLR3 HNMT SLC6A4 FGG TPPP XIAP DLG4 NPC1 NDUFV2 MMP9 HIF1A SPHK1 LMX1A TFAM HIP1R PGLYRP2 NCAM1 DRD2 ADORA1 PAWR ABCB1 IL6 FBRSL1 ITGA8 GSTP1 INS GSTM1 TRIM3 HFE PACRG RAB29 ATG5 VPS13C IL17A PRKN TSC2 STK39 CACNA1C CLOCK GRN CD200R1 IL1R2 NMD3 GBF1 LINGO1 VPS35 FGF21 TIPE2 CHGB ATXN2 HLA-DQB1 SPPL2B APEX1 WWOX GPR37 CTSB DRD5 HTR1B MBNL2 NAT2 PARK7 EN1 VIP TNK2 XRCC3 BST1 UCHL1 VPS41 ACMSD STUB1 VPS26A CYP17A1 MAPT CYP2E1 S100A10 TRPM8 HTRA2 NSF NLRP3 SESN2 NDFIP1 DNAJC12 MAOB HCRT P2RX7 SREBF1 EPHX1 C3 FAF1 PRDX3 TRIB3 PDE4A FMR1 MPO PDE7A CST3 NGFR FUS CTC1 HSPA5 PCNA MAP3K5 USP25 TP53INP1 ABL1 TRAF6 GLP1R GAD2 CDK5R1 PRDX5 CNKSR3 ACHE PLA2G6 NRGN GIGYF2 CCR5 SYT11 TGM2 CD200 ESR1 RGMA LONP1 NFKB1 CDR2 VDAC1 TRPV1 HRH4 PLK2 INPP5K CRHR1 CHRNB3 TMEM106B BMP4 SDHA PPP2R5D CD163 NR4A1 STX1B AXIN1 KCNA3 NRG1 NUCKS1 GDF5 OPRK1 SFXN2 ATP10B FGB LBP UBQLN1 SLC50A1 TRIM41 SNAP23 GDNF CHRNA4 STMN2 OBP2A WBP1L IL10 NOS2 TCN2 LRP8 DBH GPNMB SPPL2C AKT3 GRIN2C CHCHD2 CHI3L1 TMEM230 MEF2C TOX3 OTX2 KCNJ15 HBB KCNS3 HAX1 KCNJ3 TTR CNTN2 VEGFA LAMP3 DRD1 SLC2A9 CASP3 SLC6A2 MUL1 SLC41A1 FAS TH CYP2D6 GRK5 C9orf72 ADRB2 FGF20 MOBP BAG5 EP300 GBA1 PTGS2 APCS SYNJ1 SH3GL2 NR2F1 CDK5 TMEM163 RAB7A NOS1 SIRT3 UCP2 PRSS53 COMT PAK4 BRAF RET BMAL1 TNFSF12 NR4A2 RIT2 PON2 FGA EGFR HMGCR SLC25A46 FTH1 NDUFA13 CDNF PARL GCH1 ERBB2 COL6A3 SEMA5A ZNF646 TNFRSF1A P2RY6 ZNF184 SOD1 AQP4 IGF2 PSMB9 CFL1 SAMD4A TUG1 DNAJB6 MTRR TAP1 TET2 GLUD2 INPP5F UGT1A9 CYP1A1 ATG12 CRH PAX6 STH E2F1 ZSCAN21 HP PARP1 CHP2 GSK3B TREM2 NQO1 CYP27B1 VCAM1 VDR SMPD1 LPO NOD2 CHRNA5 EIF2AK2 CTSD CHRNB4 ZNF512B PLXNA4 PRDM15 TRPM7 SLC18A2 MKRN2 LRRK2 OGG1 VCP POLG XRCC1 SLC18A3 DGKQ HLA-DRB5 BDNF CADPS2 IL18 IL6R YWHAZ LINGO2 RIC3 FABP3 PCSK9 PSMC4 ATXN3 PTEN LAMP2 IFNG RASD2 CD14 ADAM17 SQSTM1 GAK CREB1 SLC8A1 MTFP1 NR2F2 TF SERPINA1 SLC6A3 CCKBR DNMT3A ADAM10 ASCL1 SERPINE1 ADH1B SCARB2 HMGB1 TOP2B SLC25A44 COQ2 AGER CXCL8 NEFL GRK6 SIRT2 MANF PBX1 FKBP5 SIDT2 HTT RNF11 NEDD9 SRF NUS1 FGF11 RAB25 NDUFV1 FAM47E-STBD1 CAPN1 TFR2 NFIB RAI1 SLC7A11 BCL2 NR0B1 PGLYRP4 UQCRC1 HSPA9 GH1 SRY SNCB SNCA SCG2 SIPA1L1 NR4A3 RTN3 LY6E CTSL FTMT SRRM2 STX6 AQP1 NUCB1 PDE4B MS4A6A MFN2 PTGES EPHX2 FBXO7 CCK KLK6 WFDC2 ACE ATP13A2 SPR SLC17A8 SST HTR6 ARSA TLR9 NTN1 CFH CAST RAC1 GLA PTRHD1 BCL2L11 STX1A TEF S100B CHRNA7 HSPA4 RAB35 DRD3 RAB10 BCHE TFRC YKT6 SNCAIP AFDN TRIM11 ANKK1 PSEN2 HLA-DQA2 TLR10 GALC TMEM229B CIP2A SLC1A1 PDYN LAG3 CCL3 DLG1 FYN GRIN2B MMRN1 AKT1 LRP10 CNR2 CALB1 UNC13B DRD4 APOA1 SLC1A2 NTF3 WASL QDPR NOTCH3 HLA-DRA TRPM2 ATF4 IL1A LMX1B CCDC62 DNAJC6 CLU PM20D1 GRM5 CYBB CNNM2 MIDN MCCC1 L1CAM CHMP2B SNAP25 MMP16 ADIPOQ LIN28A DAPK1 TARDBP IL1B CD33 SLC19A1 ESR2 TRDN RAB39B BCL2L1 SIAH1 NUB1 APOE RAP1GDS1 TLR2 TAP2 CRP PON1 RAB8A TOMM40 ENDOG DDC SYN3 SORL1 ATG7 SUMO3 ISM1 GLRX VAMP4 CLRN3 GAPDH SIPA1L2 ALB DNMT3B HSPA8 RPS15 PIK3R3 CR1 CASP9 FTL GRIN2A GSTO2 ADORA2A SLC22A5 HLA-DRB1 DYRK1A ALDH1A1 RNF19A SLC2A13 CHCHD10 IL27 TAS2R38 SEPTIN14 SLC11A2 GDF15 CNTN1 CALB2 KNG1 CCR2 FAM47E DLG2 VPS29 MACF1 CXCR4 LHFPL2 DNAJC13 GFAP HDAC4 TMEM175 CNR1 PER1 MCL1 BNIP3L PDHA1 CHGA TNFRSF9 MTIF3 LRRC32 EZH2 CCL5 NCAPD2 IRX2 NEDD8 RNF41 PRKAA1 PSMB4 MTR NPTX2 SYT4 TBP PINK1 NDUFB8 ELAVL4 ADH1C COQ7 GSTA4 BCKDK NQO2 TP53 NDUFA1 SLC30A3 TOR2A DUSP22 SIRT6 TNR SUMO4 SLC45A3 NR1H2 BAG2 DCC MEF2D PRKCD GAD1 NFKBIA IGF1 FADD SIRT1 GPX1 TOMM20 PPP2CA SKP1 PPHLN1 C19orf12 MTHFR STAP1 STBD1 VAMP2 LRRK1 LGALS3 MAP1B ADH5 NTSR1 CYP1A2 PPARGC1A CHRNA3 GSTO1 DNM1L PITX3 ALDH2 SYNPO ODAPH IFNL1 HMOX2 ANG DNM3 HACE1 TCIM CHIT1 GHRL BECN1 MTOR PTX3 EN2 CDKN2A PSMB8 WNT3 APAF1 PHACTR2 MAOA NTRK2 PMEL REL BORCS7 RHOT1 EIF4G1 HMOX1 NAIF1 MMP2 TRIM27 ITPKB BACH1 ATG16L1 APP PSMC1 TGM6 RTN4 POU3F3 PICALM PRDX2 SPP1 ASIC2 GCG DDRGK1 SLC11A1 AGO2 IL13RA1 CCKAR LMNB1 WASF2 TRIP12 CCL2 ADNP NFE2L2 AMIGO2 F2 ITGA7 PSAP PEBP1 DNMT1 IL16 NPPC TPM1 ZNF746 TRIM17 HTR1A HTR2A TNF

Column: pone.0287078.s001.xlsx-B_Lavin_et_al_2020_Gene_List-Genes_Upregulated_in_Lavin_et_al_2020; pone.0287078.s001.xlsx-B_Lavin_et_al_2020_Gene_List-Genes_Upregulated_in_Lavin_et_al_2020_1
Genes (290): DCHS1 ISOC2 PTGDS GIMAP4 CAVIN3 DPH2 CDH23 PPIF COL5A2 PECAM1 CLYBL RHOJ EPAS1 ADCYAP1R1 CBR1 BTNL9 SRGN HIP1R CD300LG NRP2 TMEM165 APOL1 TCIM PDLIM2 COL4A1 RNF152 A2M COMTD1 COX4I1 SEMA6A DDX11 SH3BGRL2 VASH1 MAMDC4 PIEZO1 TACC1 EPHB4 MYPOP C2CD4C ARHGAP25 HEY1 TTL COL4A2 NOTCH1 TPI1 NEURL1B HCFC1R1 TMEM11 ECHDC1 PPP1R16B ROBO4 HECW2 FGD5 IFI27 OCIAD2 TRPT1 SELENON ITPRIPL1 TUBA1A HSPA12B S1PR1 PXDN BST2 MXRA5 HOOK2 TNIP2 CNIH4 ESRRA DOCK1 POFUT1 RBP7 SLC27A3 TMEM9 MCF2L PRRG3 CAVIN2 GIMAP6 DLK1 TTYH3 VIPR1 PITPNM1 GOT1 APLNR CHCHD3 NOS2 PLEKHG5 GATD3 ST8SIA2 AIF1L NAV1 GASK1B SHANK3 DIPK2B ADAMTS15 CYYR1 ENDOG IGFN1 KCNC4 RAPGEF3 TRPV2 CTDSPL LRRC45 COL15A1 VEGFB RALGPS1 THBS4 ATP5MC3 SEMA3G ITGA1 RAB3A COLGALT1 ABCD1 NPDC1 PDHA1 DTX4 LAMA3 MYO15B AGPAT4 NOTCH4 SUCLG1 PLEKHG2 ALAS1 TSPAN18 TIPE1 NLRC5 SIPA1 ECSIT GLTP COL3A1 FSCN1 EHD2 FBXL7 ID1 CLIC4 HSPG2 CDC42EP1 CAPN6 PLXND1 WSB2 NR5A2 IGF2 PLK2 FLI1 ABLIM3 CAPN2 CKMT2 EXOC3L1 ADCY4 PLEKHA4 MSN KLHL17 EPB41L2 KCTD12 AQP1 MRPL12 COX7A2 GSTK1 KIF26A SCT GOT2 STK10 FN3K F2R IRAK1 HTR7 GJA1 ABHD1 MMRN2 SPARC LOC102724023 DOCK6 MMP15 PPM1F NQO1 GNG11 DOCK9 FARP1 CD93 PNPLA2 NT5M SMPX RNF125 UPP1 RAPGEF5 FOXS1 ABCB9 COL5A3 HLA-B MGAT4B NDUFV1 MTIF2 VWA1 SMOC2 SIPA1L2 GUCY1A2 STEAP4 TEK NID1 BLTP3B IFIT3 PANX1 TBCK ADAM15 CLIP2 B2M SH3D19 COL5A1 CTSB ID3 HLA-C CDH5 MTFP1 FAM222A HMOX2 NINL ARHGAP31 CALU DLC1 SLC25A42 EFNB2 CHST2 IGFBP2 COL1A2 SLC25A39 HES4 ATP5MC1 MYOZ3 NUDT8 TMUB1 ADGRF5 PPIC TFRC TRIM69 ITGB1BP1 TMSB10 NINJ2 LOXHD1 C6orf136 RGCC CISD3 GUCY1A1 BAK1 PLS3 EHD3 PODXL TCF4 ID2 ARPC5L COX15 SH2B3 COL1A1 LYZ SLC7A1 SH2D3C MRPS12 GAL3ST3 NID2 BMP1 LGALS3 SIRT5 NTPCR CSRP3 APOL3 SERPINH1 PCDH17 NPR1 ADGRL4 CLTB PCGF2 CXCL9 ARHGEF6 TOMM40L MAP2K3 MRPL4 TGM2 LAMB1 DHRS4L2 ZFHX2 CHP1 ASPA TIMCC BCL6B PSMB8 SLC25A12 NHSL2 SMIM29 ELK3 KAZALD1 PRADC1 FCN3

Column: pone.0287078.s001.xlsx-B_Lavin_et_al_2020_Gene_List-Genes_Downregulated_in_Lavin_et_al_2020
Genes (394): ATP2A1 DDX3X NFATC3 EPG5 BRD3 ABRA CNST SEC24A ADRB2 GOLGA7B PYGO2 PDE4D ACTN3 UBR3 ASB5 ALPK3 MYH1 CPEB4 FOXJ2 GAPVD1 DCAF16 HIVEP2 MAFG TBL1XR1 ZNF469 CNOT4 KMT2D LMOD1 USP54 EEF2K AKAP6 PER2 ASXL2 MSTN H3-3B UBFD1 KMT2C ZNF274 AMD1 UBAP2 HMOX1 PPP1R27 SOS2 TMEM150A PPP1R2 DYRK2 ANK3 RAB12 UBQLN2 PALS2 TSNAX PUM1 ZNF273 TSC22D1 KMT2A LOXL4 HBP1 MAP1S UNC13C RRAD TRIM63 ASB15 PNRC1 AGO2 IKZF5 KCNQ5 RNF144B H1-0 FBXO28 RNF41 SFPQ CMBL G3BP1 TRIB1 SGCB ELL WAPL RBMX CALM1 DMD FEM1C NT5C2 ASAP3 DUSP16 LONRF3 RAD54L2 STAM CREBBP XPO1 PDE11A DNAJB4 SON TENT4A PATZ1 XRN1 JMJD6 PYGO1 JMY SCN4A AHCYL1 SLC43A2 UHMK1 KIAA0232 WASL HSF2 SP1 AFAP1L1 SMURF1 RORA EXOC8 PBX1 CDC42EP3 BTBD7 THRAP3 BICD2 OSER1 CHAD IL32 UBE2D1 PRXL2C PDE7A SOX6 MAST3 B3GNT5 CRIM1 CAPN3 ACSL3 AFF4 FXR1 ABCA5 JPH2 CLTCL1 ZNF689 KANSL2 ANO5 STAT5B ADAMTSL4 SLC38A4 PPDPFL CDK5RAP2 MID1IP1 FYCO1 SPEN TMEM52 YTHDF3 ADCY9 BCL6 RBM12 NUP98 FNBP4 SPTB GGT7 TPP2 SYNPO2 SREBF1 PPRC1 MDC1 CLCN4 NR3C1 WAC IGF2R USP6 TSPYL2 GLG1 PHF20 AHCTF1 SLC7A6 ARG2 SCAF8 SHMT1 CAND2 GREM2 FOXO1 BCL2 KHSRP ZFAND5 FRY DCTN4 TPPP3 PPM1L LRRC3B TSPAN8 SLC7A2 NCOA6 AKAP8 DDX24 BCLAF1 KIAA1143 ETS2 FNIP1 ZNF281 LATS2 SRSF10 MAP4K3 ARID5A ATXN7 SP4 EIF4G3 G3BP2 HSPA1B LAMP2 HNRNPM JPH1 USP38 FGF13 FOXO3B DEK PCYOX1 SIK2 CAP2 FHIP1A HIPK3 GPATCH2L RMND5A RBM15 HYCC1 TOR1AIP1 SH3RF2 FAM184B RC3H2 TP63 MKRN2 CCDC117 SYNCRIP WBP11 MAP3K14 CPEB3 LMTK2 PM20D2 PLAGL2 FBXO30 RHOU ART3 SEC61A1 CRY2 JUP ZNF24 RC3H1 NEDD4L MTR STX6 SPPL2A TRIM28 MT1X GPAT3 FANCE SEC31B TCERG1 MBNL1 SYNE2 FBXO42 CERT1 CEP350 OTUD4 TCP11L2 ROCK2 MYLK2 AMPD1 TMCC1 DEPTOR IFRD1 CALCOCO1 CHAF1B ZBTB4 TBC1D4 VEZT FOXO3 EFR3A HNRNPU OSBPL9 SLC7A5 NUP153 SAR1B CBLL1 TTBK2 SIN3A IGFBP5 DDI2 PPL ATP8A1 HSPA2 TSC22D2 STAG1 PBXIP1 PCMTD1 MED25 PURA TTC39B CDKN1B GTF2IRD1 SETX MED13 ATL2 MITF SCARB2 FOXP4 DCP1A LRIG1 TXLNB UBR4 SRSF4 RBFOX1 FILIP1 CRK SEC24B SH3GLB1 DENND4A MTHFD2 ZNF770 GDA FEZ2 TLN2 KDM3B ARID1B NACA AUTS2 PPP3CA KIF1B DYRK1B SETD1B RNF111 ANKRD33B KCNJ2 HSPA1A ARHGAP26 UBR5 MCF2L2 STXBP5 ARID2 EP300 FBXO31 AZIN1 EWSR1 PARP15 TRARG1 MAST2 STYXL2 MECP2 CFAP61 SMARCA1 ULK1 CALML6 SRRM2 CCNT2 VEZF1 NME9 RALGAPA2 KLF9 VPS72 KIF13A MEF2A KCNQ4 JUND TOM1 SSH2 NEDD4 DICER1 NUFIP2 CLASP2 SDC4 FEM1B USP22 TSPYL5 NFAT5 PLCE1 TNFRSF1A KAT6A CCNT1 CACNA1E MORC3 USO1 MARCHF6 RB1CC1 LNPK UBTD1 ARID1A SECISBP2L PRKAG3 KANSL1 ZCCHC24 ITCH KMT2E NPTX1 RPRD2 TASOR2 MTDH BICRA FAM8A1 PPP1R15B HECTD4 GPD2 CNOT1 KLHL24 EIF4H

Column: pone.0287078.s005.xlsx-S5_1_editing_per_site-Unnamed_12; pone.0287078.s005.xlsx-S5_1_editing_per_site-Unnamed_13
Caption: with a gene/protein Ensembl ID using SNPNexus [102] interface. Results can be found in **S5 File**  A comparison of changes in editing rates between sample groups.(XLSX)  Click here for additional data file
Genes (21): PDZRN4 NEB SMAD2 SLC35F1 ATP2A2 PLEKHB2 ARL6IP5 MAP4 ANKRD28 PCBD2 ACTA1 HINT1 MYBPC1 AKAP6 ZNF106 PHKG1 PGM1 CHCHD3 RPS29 COQ8A RPL34
